Paper: PMC5029628
Gene lists read by software from the paper's tables and supplementary files (Rummagene). Names were converted to human gene symbols, whatever the organism studied; row order is not kept.

Column: oncotarget-07-23312.nxml--All
Caption: We analyzed a total of **1**  Frequently mutated DNA repair genes in common cancersTP53MLL3POLQATMATRBRCA2SLX4TP53BP1PRKDCCENPEMDC1REV3LPOLEBRCA1FANCMBAP1POLD1FANCD2ERCC6KNTC1
Genes (20): CDK12 BAP1 ATR TP53BP1 KNTC1 FANCD2 BRCA2 FANCM KMT2C REV3L SLX4 POLE PRKDC BRCA1 CENPE MSH6 TP53 POLQ ATM SHPRH

Column: oncotarget-07-23312.nxml--Lung
Caption: We analyzed a total of **1**  Frequently mutated DNA repair genes in common cancersTP53MLL3POLQATMATRBRCA2SLX4TP53BP1PRKDCCENPEMDC1REV3LPOLEBRCA1FANCMBAP1POLD1FANCD2ERCC6KNTC1
Genes (20): EXO1 POLQ BRCA1 ATR SHPRH WRN CENPE CDK12 MSH4 KMT2C TP53 BRCA2 PRKDC REV3L ATM MDC1 ERCC6 LIG1 POLE FANCM

Column: oncotarget-07-23312.nxml--Breast
Caption: We analyzed a total of **1**  Frequently mutated DNA repair genes in common cancersTP53MLL3POLQATMATRBRCA2SLX4TP53BP1PRKDCCENPEMDC1REV3LPOLEBRCA1FANCMBAP1POLD1FANCD2ERCC6KNTC1
Genes (20): TP53 ATM REV3L POLE FANCD2 FANCA KMT2C CENPE ATR BRCA1 POLQ BLM TOPBP1 CDK12 BRCA2 ERCC6 SHPRH PRKDC TP53BP1 PALB2

Column: oncotarget-07-23312.nxml--Liver
Caption: We analyzed a total of **1**  Frequently mutated DNA repair genes in common cancersTP53MLL3POLQATMATRBRCA2SLX4TP53BP1PRKDCCENPEMDC1REV3LPOLEBRCA1FANCMBAP1POLD1FANCD2ERCC6KNTC1
Genes (20): BRCA2 MSH6 FANCM BAP1 ATR MSH3 MLH3 POLE ATM TP53 SLX4 KMT2C POLQ CLK2 KNTC1 ERCC2 BLM RAD50 REV3L PRKDC

Column: oncotarget-07-23312.nxml--LI
Caption: We analyzed a total of **1**  Frequently mutated DNA repair genes in common cancersTP53MLL3POLQATMATRBRCA2SLX4TP53BP1PRKDCCENPEMDC1REV3LPOLEBRCA1FANCMBAP1POLD1FANCD2ERCC6KNTC1
Genes (20): REV3L LIG1 MLH1 TTK ATM MSH6 CDK12 KMT2C FANCM MSH2 POLE BRCA2 SLX4 POLQ BRCA1 TP53 ATR PRKDC FANCD2 SHPRH

Column: oncotarget-07-23312.nxml--Skin
Caption: We analyzed a total of **1**  Frequently mutated DNA repair genes in common cancersTP53MLL3POLQATMATRBRCA2SLX4TP53BP1PRKDCCENPEMDC1REV3LPOLEBRCA1FANCMBAP1POLD1FANCD2ERCC6KNTC1
Genes (20): TP53BP1 KNTC1 POLD1 FANCD2 BAP1 REV3L POLE BRCA1 BRCA2 KMT2C ERCC6 CENPE TP53 ATM FANCM ATR MDC1 PRKDC POLQ SLX4
